Paper: PMC3091771
Source: Rummagene, which extracts columns of genes from supplementary tables. Genes are given as human symbols even where the study used another organism, and not in the table's order.

Column: 1471-2164-11-649-S1.XLS-Sheet1-Imprinted_genes_according_to_RefSeq_annotation
Caption: in imprinted regions, we compared a set of 58 protein-coding imprinted genes to all **1**  Additional file 1Imprinted genes according to RefSeq annotation. This Excel spreadsheet gives information about the imprinted genes analyzed in this study, their parental expression, and their imprinting status in human and mouse  Click here for file
Genes (58): ZNF264 TSSC4 IGF2 IGF2R GATM MKRN3 COPG2 CDKN1C LRRTM1 TRPM5 ASB4 CD81 MEST NAP1L5 INPP5F CPA4 OSBPL5 ASCL2 DLX5 GRB10 PON1 SLC38A4 SGCE HTR2A INS PHLDA2 ZIM2 COMMD1 WT1 MAGEL2 ZIM3 IMPACT CALCR DIO3 SLC22A2 SNRPN RASGRF1 TSPAN32 GNAS L3MBTL1 UBE3A ATP10A TP73 USP29 KCNQ1 SLC67A1 PPP1R9A PLAGL1 NDN PEG3 NNAT BEGAIN PEG10 DCN KCNK9 DLK1 SLC22A3 KLF14
